Paper: PMC8989945 (part 1 of 2)
Gene lists read by software from the paper's tables and supplementary files (Rummagene). Names were converted to human gene symbols, whatever the organism studied; row order is not kept.

Column: 10434_2021_11135_MOESM3_ESM.xlsx-ALL_CTC_summary-ALL_CTC_summary
Caption: Supplementary file3 (XLSX 161 kb)
Genes (1398): ZNF470, NHSL1, KANK1, DPP4, ECM2, BOD1L1, AGL, SELENOT, TSEN2, TLDC2, ANKLE2, ACRV1, APOBEC2, BRK1, DSP, RAB31, ATRX, SDHB, ZNF609, OFD1, GTPBP4, ZRANB1, KPNB1, ZNF148, FSTL1, TENT5A, PFDN1, RGS3, PACRG, KYNU, ROR1, WIPF1, PPM1G, PHF21A, CPT1C, PECAM1, VPS33B, KRT9, NDEL1, RABGAP1, NFAT5, P3H2, TLN1, RAB7B, BRD10, DDX6, MOB1B, HOXA4, ANKRD46, WASHC2C, PALB2, THRA, PDS5A, TMEM8B, CD101, MICAL3, FAT1, THPO, NPL, KLHDC3, CPPED1, TANK, ANKRD12, TAOK1, CDK5RAP2, KCNU1, TMEM131L, USP19, MAPK6, CATSPERD, SPTBN4, PTPN23, RCL1, MAT2A, QTMAN, LCK, CTNNBL1, UBE2L3, PATE1, SMCHD1, COMMD3, LIG4, NCOR1, ADORA3, SMARCA2, NIBAN1, ZNF586, PCMTD1, WRN, MICAL2, GTPBP1, DHX29, CTSE, RGPD4, CASQ1, AFG3L2, ARID1A, SUPT6H, STT3A, SLC4A1AP, TSC22D2, KMT2C, HYDIN, CFTR, SLC25A17, PCDHB1, TSC1, RSL1D1, RNF168, PAM, RIC8B, ARMC8, CAPRIN1, ALMS1, ZYG11A, TRIM14, PRRC2C, TET2, CACNB1, BPIFA3, UFL1, LELP1, RSPH3, BSN, SLITRK1, MAP3K9, ZNF761, BRD8, DRC1, SYNE1, OR7E24, LIPH, SMC1A, TLK1, SLIT3, BCR, SSRP1, PDE6A, CHRNB2, BHLHE40, SECISBP2L, SH3GL2, CCAR1, MED12L, TRANK1, POLR3A, ARMCX4, AKT1, USP9X, MYCBP2, RERE, DNHD1, RAB25, SUPT4H1, PARP9, GPNMB, ARHGAP32, TOB2, CD109, OR2M3, DTX3L, IGF2R, ZDHHC6, PCNX1, CHMP3, CCDC88C, DACH1, C6, LAS1L, PI4KB, CLINT1, SNRPB2, CALM2, TSPAN17, SPECC1, FASTKD3, PLIN5, MCTP1, EZH2, KLK10, KALRN, CPLANE1, RPS6KA5, TAF1L, ACO2, OR6C75, HELQ, IQCH, PFDN5, SPATA19, OTUD7B, CERS2, IGSF10, ASXL1, NIPBL, MATR3, PIP4K2A, MOB1A, HIF1A, SLC20A2, CAPN2, CDK12, CDKAL1, OR6B2, SDCBP, ATG101, CA5B, GAD1, TIGIT, TBCD, PDE3A, RGL1, IL31RA, PARP1, STAP1, EMILIN2, ZNF33A, CCNT1, GPR50, ATP6AP1, ERLIN1, LRP1, PATE3, FRYL, AP3B1, PRR14L, DDC, SLC8A1, MUC17, SRGN, MKI67, ELP1, RPL21, RPS4X, ZNF418, TSGA10, ODAM, CKAP5, RNASEH1, MXD1, RPS24, SOX4, BAIAP2L1, MSL1, ASTN2, CHD2, METTL3, ALAS1, SACS, MYOF, RWDD3, ZNF473, HSPA5, TMEM87B, ANK3, TBPL1, BCAS1, TMEM86A, DDHD2, CHIC2, ANKRD36C, ZNF544, MAP3K14, IGF1R, GLT8D1, BEST3, MPL, MINDY4, ASH1L, PDGFD, LASP1, HIPK3, PDHB, NIPAL2, PLA2G7, ABHD2, FAM199X, CCNK, SLC6A16, CEACAM8, CYP2B6, LDHB, FAM13B, UTP4, HAUS6, TENM1, SQLE, MUC12, SLC1A3, TAF1, KIAA0753, TYW3, KIAA1549L, BMS1, POLD3, AKAP8, OR11H12, PLA2R1, LPIN1, ABCA7, PTPN1, ADGRV1, OR1M1, ERVFRD-1, NUP214, KCNMB1, GTF2E1, CASS4, ANKHD1, EMSY, GCH1, RIC1, USP10, CALD1, IQSEC1, RYR2, CRMP1, SETD2, ZNF595, UBASH3B, DYRK3, GEMIN4, PDE8B, GON4L, RSRC2, MPZL1, ZC3HC1, QRICH1, ARID3B, MYB, PTPRA, RAC1, RASGRP1, WDR11, KMT2A, TRIM25, TPX2, DOCK4, ECPAS, MOV10, TRMT6, NDUFV3, EEF1G, RPL30, SMG5, ZNF184, DEFB127, EHBP1L1, RC3H1, GYG1, TTLL3, AOC2, RELA, SMARCAD1, AUP1, ILK, GAB3, FER1L5, LRIG2, PHIP, TEX9, ARHGAP21, DNAJC7, OR5D14, IL12RB1, CWF19L2, LARP1, TOB1, ZNF226, GDI2, FGD1, CYP2F1, NUMB, IER3IP1, CPSF6, FBXL4, GJC1, CHD3, FAM20B, RSKR, ALPK1, EIF2S3, EXOC3, MXRA5, PROS1, NCSTN, ROBO1, LANCL2, GK3, UBA1, CLASP1, SERINC5, NBN, TTN, MAP3K15, TRAF3IP3, PACS1, RYR3, INTS6, RUBCN, NOPCHAP1, GNGT2, STYK1, NOA1, SYNPO2, PAX7, CHGB, C10orf71, SPTAN1, ZBTB4, GPN1, COPB2, NWD2, CNOT4, GRIN2B, CCL27, MPHOSPH9, PPP4R3A, SLIT1, WNK1, IGSF11, RPS10, UBR5, CCNT2, ANKRD50, MYL3, SLC22A13, BMP2K, HTT, BCKDHB, CCNJ, UNK, RNF34, ETF1, RBM26, KPNA3, CCDC6, PCCB, ADAM28, MTMR6, SAMD4A, AXIN2, NOL10, ALDH1L1, UBAP2, SUPV3L1, SHISA5, SEMA3A, NUDT9, ITIH3, SCN5A, SMG6, LALBA, C6orf132, HIRIP3, PRDM8, ANKRD18B, NCOA6, BCL2, KNL1, SZT2, SDE2, OR9G1, RCBTB1, ZFP90, ODF4, CARMIL1, C1S, YTHDF3, MKLN1, DDX56, LRRC4C, HPS5, FRMD4B, OMG, RSF1, ZNF626, TBCB, GABPA, CARD6, SERAC1, LSP1, PSME2, CSDE1, TSPYL2, CTNNA3, TRIM28, BRD4, THSD7A, USP34, NUMBL, NACA, IZUMO3, PHACTR3, TMEM230, RIT1, CMYA5, IL27, GRPEL1, NDUFA13, ACTN1, LY9, LRRIQ1, BRWD3, CSF2RB, PCDH15, DUSP7, SYNJ1, XPC, NUP98, RBM12, EP300, KCNK18, ZNF223, VWC2L, ATP11B, PPFIA1, PDCL3, MAN2A2, VWA3B, ZNF708, PAIP2, NFE2L2, SFSWAP, MTFR1L, OR52B6, STBD1, TTC3, PPIL4, ADAMTS3, FGD6, TACC2, TNIK, DICER1, ZNF70, SYNE2, SLC37A1, AEBP2, RGS10, MUC7, PRX, TNRC6B, ZNF518B, GLOD5, MBD1, MLLT10, UBAP1, TASOR2, MYO18A, KAT6A, LRBA, COL1A1, OTUD4, GALC, PDZD8, WAPL, MYH9, TLN2, RPL13, PLEKHO1, COG5, ATP1A3, GARNL3, USF3, BZW1, DNAH8, RSPO1, HEMGN, SPATA12, CEMIP2, UBA7, VWCE, KCNH4, WDR7, SMG1, SLC7A7, JAK3, SNX9, SSC5D, RESF1, USP24, KIF4B, CD96, SLC39A6, CFAP65, SCUBE3, CHD1L, GCNT1, ARPC3, SPATA31C1, TTLL5, HEG1, KIAA0586, OSBP, TFDP1, GDPD2, SIN3A, ARID5B, SVIL, JADE3, OSBPL11, ABCA1, IGFN1, PRR36, EIF3CL, HIVEP2, RSPH10B2, MMP13, PLCB4, OR10A4, PIK3CB, GPI, DMXL2, IFRD1, ABITRAM, ADAMTS9, STING1, FZD6, PTPRC, LAT2, ZZZ3, IL17RA, GPATCH8, PPP1R12A, RPS3A, IFT172, LMBRD1, SEC14L3, RPS7, NFATC3, EHMT1, TMEM45B, MCCC2, TARS2, USP33, EIF4B, ZNF83, GFRA1, USP6NL, HELB, PA2G4, PEX12, YLPM1, HIVEP3, PROSER1, PSMD1, PLBD1, KIZ, MACROD2, IGF2BP2, RTL3, SETMAR, THTPA, TARDBP, SMR3A, ZC3H13, MAML2, CD163L1, DNAAF4, GATA3, SNTB1, HELZ, TLE4, ACSL4, OR10H5, ORC3, SRD5A3, OR1D4, OR10A7, ARHGAP9, NUTM1, AREL1, TMEM169, NBAS, TMC7, PIAS2, CNOT11, CASP8AP2, POLR1A, ZNF620, CFAP20DC, MTNR1B, GCM1, IFI44, NARS1, DMBT1, RIF1, MAN2A1, ZBTB49, NEK11, UNC13C, SLC7A14, SLC49A4, DEGS1, NPEPPS, TOP2A, ABHD5, EIF5, ANKIB1, RFC1, RNF111, PDPR, WARS1, SGCG, KIAA1549, FAM114A1, MUC3A, NCOA4, RORA, RTN2, OPRPN, DPYD, PTGR1, ZNF274, TNPO1, ACAN, SAP130, RASA2, SH3PXD2A, PLCG2, NFS1, TEX10, VMP1, OR1N2, MAPK1IP1L, ARHGAP19, RNFT1, ATF6, ERICH3, TRAPPC8, TP53BP1, STIP1, SRRM1, MYL1, PDCD6IP, RBPJ, ZSCAN2, ZNF777, ZNF462, SLC5A4, ARHGAP12, PXK, TTI1, C3, CTNNB1, ATP8B3, LAMP3, SLC71A1, SYNM, TLR8, RNF38, NIN, GOT2, ELP3, PEX1, CSTB, ZC4H2, TMOD2, PKN2, RAB3GAP2, SACM1L, TPGS2, WDR53, MS4A8, RPS20, SFI1, PHF3, VPS13A, NSD3, CLN5, ANKS1B, NIT2, AHCY, TBL3, PACRGL, FYB1, FTSJ3, WASL, HAUS1, BAZ2B, MPPE1, PTPRD, MKRN1, ZNF234, TBC1D2B, TTC28, RPS6KB1, GRID2, DCAF1, ABCD2, ZHX2, ITGA11, ATP6V1A, DNAH2, SAAL1, F5, HDAC7, TANC2, OXR1, KIAA0319L, NAAA, TOP3A, TPST1, ACSM5, ICE1, SLC25A3, ZNF638, CAPN7, UBE2D2, OTOL1, SORT1, FBN3, NDST2, TPM3, CRTC2, ESYT1, MYH7, GRIK5, UBE3B, AFF2, ATG2B, HNRNPA3, SCAF8, TINF2, ZNF394, SIL1, ZFHX4, SCYL3, MED24, RPSA, SLC12A6, BARD1, ABCC3, HSPD1, PDE1C, ATP6AP2, AHNAK, CEP128, ABCB6, TCTN3, SETD5, HABP4, MAGED2, NCOA1, PLXNA2, ZC3H12C, ASXL2, KYAT3, PCDHAC2, DDX42, ZMIZ1, KCNA3, LTN1, SMC5, HSPA4, ZEB2, PFKFB2, OR5M11, ACSL1, NEDD9, CNOT1, YAE1, NSUN7, CYP4F12, IPO8, CDKN2AIP, LIPN, SLC17A6, GIGYF2, NLRC4, CNTROB, NCOA3, ARHGAP20, SERBP1, KMT2E, ST6GAL1, RAD54L2, LYPLA1, ZNF91, MYEF2, KIAA0319, GCLC, MC5R, NFKBIZ, PRMT5, DUSP11, ZSWIM5, MACF1, PFN1, TRIB1, COG3, DDR2, GNA14, SATB2, CDC14A, PABPC4, PTGER4, IGFL1, EIF3H, RANBP2, PRMT2, VPS13D, GRAP2, OR56B1, GATAD1, PMS2, G3BP1, RRBP1, GABRA3, CD53, CTC1, ABTB2, TPP2, ENKD1, NFIB, TGM3, AOAH, HSPA9, NSUN6, VWF, HERC1, CHD1, MRPS11, RBBP6, TRPM7, NUP205, MGA, ATOSB, CASP6, RNASE13, KCNJ15, SKAP1, QTRT2, GPIHBP1, SCMH1, HERC6, ZAP70, UBR4, DPYSL3, GBF1, MFN2, CDK5RAP3, RAPGEF2, DHX8, PKHD1L1, JARID2, PRKAB2, MYO5C, EIF2B4, TAB2, DAPK1, ZNF208, ORC1, GNPTAB, DNAH5, NKG7, ZNF597, OR1D5, SULF2, HNRNPH3, STIM1, PCM1, TRHDE, EIF3G, PAXBP1, PPFIA2, EVPL, PARD3, POGK, ADNP, NALF2, DOK5, DOCK10, IFT54, ERCC6, SCNM1, IRF4, MICU1, ZBTB41, OCRL, PAPSS1, PSIP1, ZNF407, PKNOX1, CHD7, CILK1, MYL12A, SACK1D, FAM135B, KIAA2013, INPP4A, GSPT1, CAMSAP1, LRRK2, NPAP1, CEP89, TIMM21, PLXNA3, SERPING1, VEZF1, UBN2, GPR156, PRDX1, ZKSCAN8, NRP2, CLK4, MROH5, RSRP1, KNG1, GRIN2A, ZNF76, STAT3, SSH2, SPEN, SAMD12, NFKB1, NXPE3, THBS3, AMBN, BPTF, BRWD1, FAT3, MYO1H, DHX38, DDX60L, ANTXR2, STRAP, TFB2M, FCHSD1, ZNF200, PRDM10, PCNX4, MORC2, ARFGEF1, IPCEF1, ABCA6, PEX2, TEX11, SLC16A10, RGPD8, ADD3, DNAJB5, RELCH, OR4S1, JMJD1C, PYHIN1, HUWE1, SERTM2, CSMD2, OR1L4, TEP1, COG7, SNTG2, AS3MT, CILP, EXT2, GOLIM4, HMGCR, LAMA1, CERS5, CCDC191, OR8D1, ARHGAP10, ARMH2, CNNM2, ADGRG1, ADORA2B, CFAP221, RND3, CPNE9, CXCR2, ZNF132, AGTPBP1, SBF2, LRIF1, ADAR, KLK13, OR10W1, DOCK8, SHKBP1, NXPH1, QSER1, CFLAR, UBE3C, PTAFR, FCGR2A, PBRM1, S1PR1, AKAP11, UFD1, CCDC22, TET1, ZNF512, STAT4, RABGGTA, ZMYM6, CMPK2, YME1L1, FAT4, TAB3, DPP8, SNX2, ZSCAN29, BRCA2, FOS, CDH8, ADAM23, NFIL3, ACAT1, SLC2A3, MIER3, RFX7, MUC19, VCAN, ZNFX1, KIF13B, TIMELESS, GEMIN5, RBM5, CAST, OR10D3, CDS2, TYW1B, RAB7A, TYW1, LYST, NUP188, KMT2D, PCLO, SSR1, ZMYM3, FAIM2, KIN, ADGRG4, ZFP36L1, KDM3B, FMN1, IK, LNPEP, TMEM131, HECTD1, ALG6, PCF11, ARPP21, ZNF326, SP140, BCLAF3, MLKL, MCTP2, SEC24B, OGFOD1, BLTP1, CEP350, NFATC2, SLCO3A1, CDH7, UPF3A, IFIT1, GLB1, MCM6, PPP1R9B, ZKSCAN4, AHCTF1, SETBP1, SLC45A4, ERVH48-1, YY1AP1, PGM2, KIF1B, UTP20, MBD6, NAT10, PPOX, PPP6R2, TMCO6, KIAA1217, CCL22, ZFHX3, ITPRID2, ZBED2, KPLCE, RALGAPA1, IFITM1, GRAMD1B, TRIM64C, UBQLN1, TTF2, ALAS2, SRCAP, IL7R, OR2B6, OR13F1, ELAC2, PKP1, OR10K1, N4BP2, TBX20, UBQLN3, TRIM71, CDC37, HAVCR2, SMARCA4, ARAP3, CLCN3, NKTR, S100PBP, SLC22A15, SLC22A1, MAP4, DOCK2, MUC5B, RASSF3, GSDMB, REXO2, ADAMTS18, ATF5, STAU2, DNAJC6, TLR7, LONP2, ABCA5, ARHGAP35, TSHZ3, TOP6BL, FBN2, NCKAP1L, RBM27, FCHSD2, TEX47, MTOR, OR1I1, CRAT, CPEB4, NAV2, RNF6, POLR2A, DNAH7, ANXA6, ASAP2, CD19, MAN2B2, OR52E2, GARRE1, PXDN, ARHGAP26, HERC4, SPATA31G1, CDC42BPG, RYR1, ITGA5, PWP1, SETX, MS4A6A, FGL2, ASAH1, LMOD1, AMBRA1, GMPR, STON2, EIF4G3, CNST, MRO, DHX36, CHL1, SLC25A14, RALBP1, REC114, PPP1R15A, SMARCE1, SEC24C, LEO1, DIAPH1, ZFP28, CEP135, COG4, OR6N2, SORL1, RNF213, RBM23, ZNF652, MYO5A, DHRS1, MDN1, ATXN2, GAPVD1, PTGR3, OR8S1, PTX3, STK24, PTPRO, HBE1, ATP6V1C1, CETN2, IL12RB2, DOK6, RANBP9, PRXL2A, SLC11A1, ZAN, KLHL40, ZFR, DOCK5, CDH19, GMEB1, SLC8B1, CNTNAP5, GOLGA7, PDZD7, CRYGS, AKAP13, RRAGA, WDFY4, UNC119, C2CD3, DAB2, XRN2, SPTLC3, YEATS2, PRDM2, DNAJC11, JAK1, DNTT, HIPK2, NOP56, VPS13B, MSRA, CALCOCO1, PPP2R2A, OR10AD1, FRY, VCP, HK1, ZNF195, OR8B8, CEBPZ, ELP4, CHD6, PLCG1, GSTM1, CYTH4, GNAI3, UBR3, USO1, HIVEP1, BTN2A1, ZMAT2, FUS, CRYBG2, PEG3, SYTL2, FAT2, LRRC8A, ARHGEF12, FIGN, FLNA, ZNF664, CANX, PDE7A, FLT1, MACROH2A1, ITPR2, UCHL1, TEK, SORCS2, AIFM1, NME2, FCHO2, PCNT, RPLP0, SGIP1, S100A11, RPL11, XPNPEP1, ZNF141, SEC31B, ABCC8, ITIH6, YBX3, PPP1R12B, ACSF3, RP2, IQGAP1, OR8H3, ITSN2, FSHR, ERAP2, TLR3, DMGDH, MAST3, PAPOLA, MUC16, ANKRD34B, ETV6, SHISA9, ESS2, ZNF382, RHCE, OR51L1

Column: 10434_2021_11135_MOESM3_ESM.xlsx-ALL_CTC_summary-Unnamed_1
Caption: Supplementary file3 (XLSX 161 kb)
Genes (1400): MS4A8, VPS13B, PPM1G, PCLO, SCMH1, TAB3, MPZL1, ZNF473, LELP1, DCAF1, MYL12A, TEP1, GRPEL1, GMEB1, PHF3, LRRC4C, MAP4, OR10A7, PPP4R3A, UNC13C, ERVH48-1, KLK13, TIMM21, MUC17, RSPH3, TASOR2, MBD1, ARFGEF1, WASHC2C, MC5R, DHX29, VCP, OFD1, SCUBE3, KPLCE, PPP6R2, PLEKHO1, CTSE, C2CD3, ACAT1, ADGRV1, LAMP3, MAP3K15, NFIL3, NCOA3, DRC1, GLT8D1, EIF4G3, DNAAF4, PABPC4, ZAP70, TIMELESS, SLC7A14, LNPEP, FOS, TACC2, PSME2, RFC1, RAB7A, CDH7, UBR5, XNDC1N, HSPA4, TRAPPC8, STING1, NCOA6, RBM12, MYO1H, RCBTB1, CWF19L2, VPS13D, SYNJ1, GOLIM4, IQSEC1, FAT1, CAPN2, TRANK1, RBM23, POLR3A, OR1D4, KCNU1, STIM1, LRP1, IFIT1, TRIM25, MUC12, MPL, PIK3CB, SAMD4A, SSR1, STRAP, MYOF, ELAC2, CERS2, VCAN, CANX, QRICH1, SACK1D, RAB25, GK3, USP9X, CA5B, UBA7, ARHGAP32, KIAA1549, IGF2BP2, SACS, ADNP, BRCA2, TYW1B, PPFIA1, PLBD1, LMBRD1, POGK, TET1, ANKRD18B, SETBP1, IFRD1, TPX2, ODF4, LRIG2, ASXL1, PNMA6F, ZKSCAN8, HAUS6, MUC16, OR8D1, GPATCH8, NDST2, MCTP1, C6orf132, SMG5, BZW1, FAIM2, AFG3L2, OR10D3, USF3, HYDIN, PACRG, CPT1C, ELP3, MICU1, PCMTD1, ANTXR2, ROBO1, FSTL1, GIGYF2, SH3GL2, TLK1, SLC45A4, NACA, KIAA0319, ZMYM3, CTNNA3, PDCL3, PLA2R1, ITIH6, WASL, MYO18A, SP140, FAT3, FCHSD1, SLC11A1, RNF34, ZSCAN2, SIL1, ZNF761, XRN2, CLCN3, VMP1, STBD1, SMG1, ZFHX4, RWDD3, ATP11B, RSL1D1, DMXL2, KCNMB1, KIF1B, DTX3L, ITPRID2, SSH2, LDHB, CFLAR, QTMAN, SSRP1, SSC5D, NWD2, ETF1, RP2, PMS2, EIF3G, YAE1, TBCD, TLN1, PPOX, LRRC8A, RPLP0, MARS1, SLC25A3, ALAS1, STAT3, GATA3, VPS13A, LIG4, SPATA31C1, ZNF470, PDE6A, SEM1, KPNA3, DEFB127, TLE4, ARPP21, TBL3, TRIM71, RSRP1, NEK11, RGL1, DHX8, CARD6, SUPV3L1, DNAJC11, AS3MT, OR52E2, KIF13B, RSKR, YBX3, S100A11, PAPOLA, ACAN, TOB2, SLCO3A1, ADAR, RNF6, SPATA31G1, RANBP2, RNASE13, SECISBP2L, MED12L, ABCB6, RNF168, UPF3A, SLC1A3, CD19, DAPK1, ELP1, PFDN5, ZNF518B, ODAM, ZC4H2, GAPVD1, GTF2E1, NKTR, LANCL2, EIF2S3, IL7R, CHD3, SFSWAP, NUP205, ATP6V1C1, CEACAM8, RBBP6, SNX2, CCDC88C, HABP4, KYAT3, PRDM10, ATP6AP2, OR10A4, CHMP3, MKLN1, AHCTF1, BCLAF3, AUP1, GYG1, TTLL3, ZNF184, ABCA7, LPIN1, UBQLN1, LTN1, TMEM45B, ERCC6, CCDC22, PDS5A, KLHL40, ZNF597, ZNF226, HBE1, ARMCX4, AMBRA1, DDHD2, SPATA19, OR1N2, TMEM87B, CALCOCO1, EIF3CL, SEC31B, SEC24B, RPS6KA5, ERICH3, OTUD7B, KPNB1, METTL3, ELP4, CSF2RB, DOCK4, TARS2, WAPL, ALG6, OSBP, DDR2, CNTROB, SERINC5, AMBN, PHIP, MXD1, FER1L5, NIPAL2, PXDN, RGPD4, TSEN2, NME2, NOA1, PCDHAC2, STK24, CEP350, TMEM131L, COG4, HTT, COG7, FAM13B, AP3B1, TPM3, TTN, NFATC2, TOP2A, LRRK2, FASTKD3, MOB1A, CALM2, TIGIT, LMOD1, TET2, PECAM1, FBN3, AGTPBP1, PTX3, CPNE9, MYL3, PRRC2C, JADE3, CNOT4, NOPCHAP1, ZC3H12C, CDH8, MUC3A, THRA, LARP1, HEG1, PRMT2, MUC19, SLC8B1, MAP3K9, PCNX1, EP300, STAU2, FCHSD2, SKAP1, ROR1, HIVEP2, EMILIN2, CDKN2AIP, GRIN2A, SPTLC3, RPS3A, CPLANE1, COG3, LCK, PLXNA2, CLINT1, KIAA0753, FYB1, MYH9, N4BP2, FAT4, CD96, TNRC6B, HNRNPA3, OCRL, SORCS2, BHLHE40, PHF21A, P3H2, NDEL1, ERAP2, CLK4, CASQ1, PAXBP1, ZC3H13, ADORA2B, KRT9, ZNF91, OR2B6, USO1, HMGCR, OR11H12, OMG, S1PR1, PARP1, RHCE, RTL3, SMARCAD1, RBM26, NSUN6, TSGA10, AXIN2, ZBTB4, TOP6BL, ZBTB49, SYNE1, TSHZ3, HAVCR2, SETX, USP34, AOC2, PCDHB1, ZNF609, SETD2, ANKRD34B, CSDE1, RAB7B, DPYSL3, GRAMD1B, NUP188, GSTM1, CDK5RAP2, RND3, NIPBL, ZMIZ1, RASSF3, MATR3, DAB2, OR5M11, NDUFA13, LAMA1, TYW1, ILK, CASS4, ZAN, MAT2A, ZFR, SEC24C, NPL, IQGAP1, ACSL1, HERC4, PCNX4, RALGAPA1, PTPN23, ALDH1L1, SETMAR, KIAA2013, KALRN, ANK3, ATRX, ATP6V1A, CPPED1, SYNM, DIAPH1, ACO2, CEP89, FBN2, NARS1, ATF5, SFI1, FBXL4, MFN2, GNAI3, GJC1, CFAP221, MOV10, ZNF777, OR52B6, LRBA, MYH7, RYR2, SUPT6H, OR8H3, MKI67, LONP2, NXPE3, YY1AP1, CRAT, AFF2, TTC3, TANK, ICE1, RNFT1, TAF1L, PCF11, OGFOD1, QSER1, SPATA12, CCL27, CDK12, DNHD1, SLC4A1AP, LY9, SPTAN1, MTNR1B, SNTG2, ZNF626, PEX2, PDE1C, SETD5, CYTH4, NAT10, SLC20A2, CASP8AP2, ARMC8, ZMYM6, ATP6AP1, OR56B1, POLD3, SYTL2, KMT2E, NDUFV3, OR10K1, IL27, BPIFA3, BLTP1, IL31RA, RGS3, SMARCA2, TRAF3IP3, TRIM14, KAT6A, NUDT9, ZFHX3, TLN2, MICAL2, PRR36, GLOD5, DOCK2, GSDMB, KDM3B, SLC16A10, ATG2B, RPS7, ZNF326, PDZD8, TNPO1, TMEM131, ZNF407, CDC14A, NUMB, OR5D14, PKNOX1, PYHIN1, ARAP3, SMC5, SCAF8, SLC49A4, ACRV1, RUBCN, EIF5, PTPRA, VWCE, BRD4, OR1D5, ASH1L, SLC37A1, IGFN1, MAP3K14, NCOR1, PTPRD, PSIP1, THTPA, PACRGL, AOAH, HIPK3, CHL1, ADAM23, PAX7, STYK1, RGS10, FAM135B, ARHGAP26, IGF2R, SMR3A, RNF38, CSTB, RCL1, PATE1, MKRN1, CYP2F1, TMEM169, UFL1, NUTM1, ACSM5, HSPA5, CETN2, ADAMTS9, ARID5B, OR51L1, IK, ZNF274, MSRA, IL17RA, JMJD1C, ARHGAP35, SERTM2, PATE3, CEMIP2, PDCD6IP, RPS6KB1, MBD6, ITPR2, DDX6, ASTN2, LRRIQ1, SLC25A17, HUWE1, CRTC2, NCOA4, COMMD3, PAIP2, USP10, IER3IP1, KCNH4, ABCA5, PLCG1, UBQLN3, SNX9, PPIL4, ZNF620, MTOR, AGL, ATG101, FAT2, GARRE1, ERVFRD-1, FTSJ3, PKN2, MCCC2, JAK1, DSP, ANKRD12, TRIM28, CD53, NBN, SAMD12, DOCK10, CLN5, SORL1, DACH1, UTP20, NFAT5, ZNF652, KIZ, KLK10, GPIHBP1, GPR156, ZNF70, KMT2A, MLKL, GPNMB, OR10H5, TTLL5, GEMIN4, SIN3A, NSUN7, ARMH2, RAD54L2, ZRANB1, SERAC1, PDZD7, MAPK1IP1L, CALD1, ZNF638, ZYG11A, RPL13, FLT1, RABGGTA, ZSCAN29, CNTNAP5, NPEPPS, TNIK, SLC7A7, BRWD1, PFN1, HELQ, FCHO2, CAPRIN1, MAN2B2, GCNT1, MMP13, F5, OR6B2, RBPJ, EIF2B4, CD101, MS4A6A, RAPGEF2, ZNF382, CLASP1, PDGFD, SMARCE1, CHD1, DICER1, NCKAP1L, HELZ, ZMAT2, ZNF148, DNAJC7, ZFP36L1, FIGN, TGM3, TPST1, CNNM2, NUP214, TMEM230, RSPH10B2, IFI44, ALPK1, CCNT1, HECTD1, CD109, PTAFR, ATF6, TSPYL2, TSC1, FGD6, NFATC3, TSC22D2, PRKAB2, IPO8, PNMA6E, PPP1R15A, UBAP2, PBRM1, SLC17A6, TMC7, UBR4, PKHD1L1, OR6C75, HIF1A, ZKSCAN4, RAB31, YME1L1, DUSP11, PSMD1, PEX12, SDHB, ADGRG4, RNASEH1, TBC1D2B, MORC2, TSPAN17, SLITRK1, BAZ2B, UNC119, TEX47, SNRPB2, UBE3B, PPP1R9B, IFT54, TTC28, ZHX2, SERPING1, ADAMTS3, TEX11, ZEB2, GFRA1, LASP1, KCNJ15, UBN2, LALBA, POLR2A, SQLE, CRYGS, SLC22A13, TEX10, PEG3, KYNU, OTUD4, CYP2B6, ZNF223, BOP1, SGCG, ASAH1, SOX4, ANKS1B, BSN, MOB1B, UBR3, AKT1, TEK, SUPT4H1, ADGRG1, MACF1, SH3PXD2A, TRIB1, SHISA9, STAP1, EEF1G, SMC1A, DDC, CDH19, PTPRO, RIC1, DDX56, AKAP11, GOT2, ABHD5, SRCAP, GARNL3, POLR1A, RBM5, KANK1, LYST, USP6NL, NAV2, RIC8B, CCNJ, ABCD2, DOCK8, INTS6, ARHGEF12, CDS2, OR1L4, BRK1, SHKBP1, ZNFX1, TFB2M, ZNF664, ZNF418, ABCA1, GCM1, HERC1, RASGRP1, ZNF33A, CPSF6, BARD1, DHX36, ETV6, NFKB1, RPL30, RBM27, OR13F1, NAAA, FRY, KIAA1549L, BEST3, SRRM1, MAML2, RC3H1, GABRA3, SPECC1, ANKIB1, RIF1, NRP2, SMARCA4, RALBP1, CHIC2, CXCR2, COL1A1, MGA, ASXL2, APOBEC2, SMG6, ZNF586, ZZZ3, DNAH2, SRD5A3, CFTR, TINF2, SELENOT, MYO5C, ABCC8, ZNF141, NHSL1, ARHGAP19, PTGR3, RORA, CNOT11, UBAP1, PCM1, IQCH, MTFR1L, TMCO6, PWP1, EIF3H, LRIF1, ACSF3, RPS4X, UFD1, RYR1, ARID3B, IL12RB2, MYO5A, UTP4, SDCBP, HIRIP3, SLC22A1, GON4L, FUS, KMT2C, SOS1, SLC39A6, EXOC3, NIT2, ECM2, PI4KB, ABHD2, THSD7A, CCL22, STON2, MAN2A1, RRBP1, IGSF11, WARS1, NEDD9, CAPN7, RPSA, STT3A, CHRNB2, PTGER4, SNTB1, HK1, ECPAS, SMCHD1, IGFL1, MRO, ZNF132, DNAH5, UBASH3B, CDK5RAP3, MDN1, GLB1, TCTN3, PA2G4, WDR7, VWF, ZNF544, UCHL1, PLA2G7, SCN5A, BTN2A1, WDR53, DOK5, MCM6, TTF2, OR8B8, NFKBIZ, BCAS1, SGIP1, RNF111, PKP1, UBE2D2, PACS1, ST6GAL1, YEATS2, PARD3, INPP4A, CARMIL1, CTNNB1, GOLGA7, TANC2, CILK1, CASP6, NCOA1, SHISA5, EMSY, RASA2, VWA3B, ABTB2, RFX7, UBA1, ESYT1, PDE7A, KNL1, OR1M1, EXT2, NSD3, CCNT2, NKG7, ACTN1, ORC3, ITGA11, ZFP28, SLC8A1, CCDC191, NXPH1, DPP4, AKAP13, ARHGAP9, PTGR1, SZT2, GCH1, ZNF208, BMS1, ATP8B3, SAP130, ZNF708, SLC25A14, USP24, NLRC4, FLNA, HNRNPH3, CPEB4, AEBP2, GABPA, BCR, UBE2L3, PCCB, C3, DPP8, CMYA5, TAF1, TARDBP, TPP2, BAIAP2L1, TAB2, WRN, GNGT2, CHGB, PDHB, YLPM1, KIAA0586, CHD1L, REXO2, CTC1, NUMBL, GBF1, FCGR2A, PRX, ANKRD36C, TLR3, PAM, DYRK3, CRMP1, MAST3, TPGS2, FGL2, PTPRC, MXRA5, IFT172, AKAP8, RIT1, CNST, GDPD2, MYL1, ITGA5, SYNPO2, KMT2D, TFDP1, MPPE1, GPR50, IGSF10, THPO, ESS2, SYNE2, GRAP2, EVPL, CHD7, NIBAN1, MAN2A2, ATP1A3, SRGN, GATAD1, ZNF394, PCNT, TLDC2, ZNF595, ASAP2, SLC5A4, USP19, PFKFB2, SEC14L3, CEBPZ, TOP3A, FZD6, MTMR6, XPNPEP1, MYCBP2, UBE3C, SACM1L, SCYL3, IRF4, RPS10, DNAH8, UNK, ABITRAM, MYEF2, DNTT, RANBP9, PRMT5, HOXA4, OR2M3, CFAP65, TBCB, BRD10, YTHDF3, KIAA1217, CMPK2, BOD1L1, FRMD4B, HEMGN, EIF4B, RPL11, BCKDHB, CCDC6, CERS5, FMN1, KIN, LYPLA1, LIPH, AIFM1, PLIN5, MRPS11, AHNAK, RELA, CNOT1, RPL21, FGD1, CYP4F12, MUC7, LAS1L, NFIB, RSF1, RELCH, MYB, GDI2, WIPF1, PEX1, PPP1R12A, WNK1, FAM20B, FSHR, DDX42, USP33, CSMD2, PAPSS1, PHACTR3, PARP9, CKAP5, GNPTAB, RAC1, PIP4K2A, GSPT1, DHX38, HPS5, RERE, CCNK, RABGAP1, C1S, SLIT1, THBS3, TRPM7, RAB3GAP2, OR10AD1, ARHGAP10, DNAJB5, QTRT2, SORT1, CEP128, PDPR, PRDM8, BRD8, TENM1, ADORA3, MAPK6, RRAGA, JARID2, RYR3, GAD1, COPB2, VEZF1, LSP1, TRIM64C, IL12RB1, ZBTB41, BCL2, C10orf71, CILP, MSL1, TRHDE, PROSER1, GAB3, SAAL1, ADAMTS18, HDAC7, ARHGAP20, PRR14L, OPRPN, ITSN2, RESF1, GPN1, SDE2, OR6N2, PROS1, SLC71A1, NIN, RTN2, ABCC3, ZFP90, DUSP7, NOL10, NALF2, EHBP1L1, NOP56, NUP98, DMBT1, CAST, TENT5A, MACROH2A1, RNF213, SATB2, SLC2A3, IZUMO3, GRIK5, SLC22A15, ATXN2, PPFIA2, KIAA0319L, NFS1, PRDM2, DHRS1, ALAS2, IFITM1, HERC6, STAT4, GALC, TBPL1, MACROD2, ADD3, IGF1R, VPS33B, G3BP1, GCLC, WDR11, KIF4B, HIVEP3, GPI, PFDN1, PALB2, TP53BP1, ARHGAP21, ZBED2, ZNF195, BPTF, PIAS2, SPEN, ZDHHC6, KNG1, AREL1, JAK3, ANKHD1, SVIL, ITIH3, PLXNA3, OR7E24, STIP1, KCNK18, MIER3, PRDX1, PCDH15, RPS20, ZC3HC1, HSPD1, CDC42BPG, ACSL4, C6, OSBPL11, PPP2R2A, ARPC3, TRMT6, CAMSAP1, NCSTN, ATOSB, TYW3, DOK6, ZNF200, TOB1, CD163L1, BRWD3, HELB, MINDY4, ENKD1, PDE3A, LIPN, NFE2L2, FAM114A1, SEMA3A, TMOD2, PGM2, MAGED2, ANXA6, ANKRD50, SLC6A16, MICAL3, PPP1R12B, CRYBG2, EHMT1, PRXL2A, VWC2L, SPTBN4, DNAJC6, HIVEP1, MED24, KLHDC3, PXK, HAUS1, PDE8B, GMPR, DDX60L, PLCG2, MROH5, HIPK2, GNA14, SERBP1, CCAR1, GEMIN5, EZH2, NPAP1, DNAH7, ABCA6, ARHGAP12, LEO1, CTNNBL1, NBAS, CHD6, TTI1, DMGDH, DOCK5, DEGS1, ERLIN1, ARID1A, LAT2, PLCB4, COG5, TBX20, ZNF83, RGPD8, SBF2, S100PBP, FAM199X, ZNF512, TLR8, ZNF234, TAOK1, OXR1, MUC5B, OR1I1, GRID2, BMP2K, CHD2, ANKRD46, TLR7, ZNF462, PTPN1, CEP135, CDC37, CACNB1, GTPBP4, AHCY, ORC1, IPCEF1, GRIN2B, SULF2, XPC, ADAM28, CDKAL1, OR10W1, FRYL, OR4S1, SLC12A6, HSPA9, TEX9, OR9G1, RSPO1, RSRC2, MCTP2, ANKLE2, TMEM86A, OTOL1, MPHOSPH9, ALMS1, CATSPERD, ZNF76, MLLT10, CFAP20DC, GTPBP1, SLIT3, REC114, DPYD, ZSWIM5, RPS24

Column: 10434_2021_11135_MOESM3_ESM.xlsx-ALL_MET_summary-ALL_MET_summary
Caption: Supplementary file3 (XLSX 161 kb)
Genes (188): VPS13C, SLF2, ANXA6, SIRPD, ZNF789, CABYR, AGO4, MDN1, SAP130, G3BP1, MAPK1IP1L, LRRC25, HIVEP2, THEM4, ITGB1BP2, JAK2, PDCD11, GET1, PRAG1, ZSCAN9, CCAR1, TTC12, RAD23B, GTPBP1, SLC12A6, SMC3, CDKL4, CAPN14, OR5AU1, ZNF337, ZNF445, NLRP3, LRRK2, RNF213, VRK3, PCF11, CSPP1, IGF1R, ZNF511, TLE3, PYGL, LYPD5, TMOD2, TICAM2, SP2, MAN1A2, SNRK, PRMT2, IKBKB, GLB1, MLIP, OGA, TNIK, THEMIS2, FIGNL1, ZEB1, JMJD1C, ARHGAP25, UGGT1, ALMS1, ZYX, ATP13A5, ARID2, LRTM3, WASF2, LIN7C, GMIP, MTRR, PCNX1, TMEM59, BOD1, MLLT3, EPHA5, ABCA13, ARAP2, PIK3CA, ARHGEF9, ZNF638, DMXL1, ANKRD12, PDPR, INTS7, CYFIP2, CMPK2, NIF3L1, PSMB7, DYRK1A, ATP11A, CREB1, TET2, NRDC, TARDBP, DBF4B, CPVL, ZMAT2, NPAT, MAP1B, DHRS9, ABCB6, CNOT6, SKIC3, CAMSAP2, VCPIP1, ARID1A, PCNT, ANKRD50, GAB1, GOLGA6L6, PTHLH, SPTAN1, BCOR, TEP1, GTPBP2, KMT2B, ZNF532, TMEM131, TUFM, EIF2AK4, CCDC88C, AHNAK, WWC3, RBPJ, SPTBN2, TASOR, MAML3, BPTF, ZBTB3, MUC3A, METTL4, RUSC2, WAS, SERPINA7, HECTD4, VAV1, PUM3, DOK5, ZNF292, SHKBP1, RBM10, HIVEP1, POGZ, DSTYK, STIM1, TBC1D20, FMN1, SLTM, VPS13D, PRUNE1, CD44, TM4SF4, MMADHC, HIRA, LAS1L, RP1L1, OFD1, NR4A2, MUC5B, NCOR1, CNKSR1, SSH2, RAB8A, GTF3C4, FUS, PKHD1L1, CERS5, HTATSF1, TMEM184C, BTN3A2, LARS1, TET3, FAM193A, ATM, GGA3, IMMT, TRAPPC8, CYP4F8, IFFO1, RPS26, PRDM1, ANKRD40, DENND4A, HERC1, KIAA0040, AKAP13, LMOD1, DRC4, QSER1, P2RY14

Column: 10434_2021_11135_MOESM3_ESM.xlsx-ALL_MET_summary-Unnamed_1
Caption: Supplementary file3 (XLSX 161 kb)
Genes (190): GGA3, MAML3, VRK3, CABYR, NIF3L1, MUC5B, ARHGAP25, PSMB7, CMPK2, SKIC3, ZNF511, SIRPD, HECTD4, ZNF638, ZNF292, DYRK1A, IFFO1, TARDBP, VCPIP1, ZEB1, ATP13A5, JAK2, LRRK2, PUM3, DENND4A, IGF1R, ANKRD40, HIVEP1, WWC3, TUFM, ARID1A, HTATSF1, NCOR1, TTC12, INTS7, PRDM1, CRYBG1, MAP1B, ITGB1BP2, ZSCAN9, TRAPPC8, GTPBP2, TNIK, TICAM2, DOK5, IMMT, BCOR, MUC3A, QSER1, WAS, LMOD1, ALMS1, CCAR1, ZNF789, ZYX, TASOR, ANKRD50, MLLT3, GET1, PDPR, PKHD1L1, LYPD5, GMIP, GOLGA6L6, ZNF532, MDN1, SLF2, LRRC25, LAS1L, TLE3, THEMIS2, PCF11, THEM4, SMC3, GLB1, WASF2, TET3, ZNF337, SPTAN1, SP2, SNRK, SHKBP1, POGZ, ZMAT2, DSTYK, MAPK1IP1L, MAN1A2, CREB1, SLC12A6, GTF3C4, BOD1, TEP1, BTN3A2, OFD1, TBC1D20, ARID2, MLIP, CDKL4, PDCD11, TET2, HIRA, SLTM, TM4SF4, SSH2, SPTBN2, TMEM184C, CYFIP2, P2RY14, EPHA5, GAB1, OR5AU1, VPS13D, RP1L1, ARAP2, ANXA6, ANKRD12, RAD23B, RBPJ, ZNF445, RAB8A, G3BP1, ZBTB3, MTRR, HIVEP2, UGGT1, VAV1, AHNAK, CAPN14, RUSC2, PCNT, FAM193A, CD44, NR4A2, FMN1, AGO4, PYGL, VPS13C, CNKSR1, SERPINA7, IKBKB, FUS, CCDC88C, PIK3CA, STIM1, LARS1, ATM, GTPBP1, KIAA0040, DRC4, ARHGEF9, MMADHC, TMOD2, DHRS9, CERS5, DMXL1, BPTF, AKAP13, TMEM59, HERC1, CAMSAP2, SAP130, CYP4F8, ABCA13, PRAG1, OGA, ATP11A, CPVL, RPS26, JMJD1C, METTL4, ABCB6, PTHLH, EIF2AK4, NPAT, SEPTIN6, PRMT2, CNOT6, RBM10, LRTM3, CSPP1, NLRP3, PRUNE1, FIGNL1, KMT2B, LIN7C, PCNX1, DBF4B, NRDC, RNF213, TMEM131

Column: 10434_2021_11135_MOESM2_ESM.docx-0-Gene
Caption: Supplementary file2 (DOCX 94 kb)
Genes (9): ROR1, CDK12, DHRS9, ZMIZ1, STAT4, TRIM25, MUC5B, JAK2, JAK1

Column: 10434_2021_11135_MOESM2_ESM.docx-3-Gene
Caption: Supplementary file2 (DOCX 94 kb)
Genes (37): ABCF1, CD163, ALOX15B, CD38, C1QA, BUB1, CCL21, AKT1, CD1D, CCL17, CD247, CD40LG, CD19, AIF1, CCR4, CCR6, BCL6, CD44, B3GAT1, VSIR, CD33, CCL2, CD53, ADGRE5, CD22, CCL20, CD6, BRCA1, CD226, BST2, C1QB, ADORA2A, AXL, BRCA2, CBLB, CD52, CCL5

Column: 10434_2021_11135_MOESM2_ESM.docx-3-Genes
Caption: Supplementary file2 (DOCX 94 kb)
Genes (37): CRTAM, GUSB, FUT4, CXCL13, CXCR2, ENTPD1, CDK1, DGAT2, CXCL11, FOXP3, CDKN3, FYB1, CXCR6, CXCL1, CIITA, FOXM1, CD8B, CYBB, FAS, CSF2RB, EGFR, CXCL10, CXCL8, CTSS, CD80, CX3CR1, CLEC4C, EIF2AK2, CMKLR1, FCGR3B, CEACAM8, DMBT1, CD83, CTLA4, GATA3, CXCL9, EFNA4

Column: 10434_2021_11135_MOESM2_ESM.docx-3-Gene_1
Caption: Supplementary file2 (DOCX 94 kb)
Genes (37): IL10, IL2RA, ITGB7, HERC6, IL12A, IRS1, ITGB2, ITGAE, JAML, ITGAM, ISG20, IDO2, IKZF4, IFIH1, IGF1R, IFIT3, IL4, IL1B, IRF4, ISG15, ITGA1, IFIT2, IFI27, IL2RG, IFIT1, IRF9, HAVCR2, IFNB1, IGSF6, IKZF2, IL7, IL15, ITGAX, IFITM2, IL6, IL22, ID2

Column: 10434_2021_11135_MOESM2_ESM.docx-3-Gene_2
Caption: Supplementary file2 (DOCX 94 kb)
Genes (37): NRP1, CIMAP2, MAGEA4, MAD2L1, LAMP3, NFKBIA, OAS1, MMP2, NCAM1, MTOR, NECTIN2, LILRB2, MRC1, LAG3, KRT7, MELK, LMNA, KLRB1, NFATC1, MPO, NOS2, PGF, MAGEC2, MKI67, PECAM1, MAPK1, LRP1, NKG7, KLRK1, MS4A1, MADCAM1, NTN3, PIK3CD, LY9, MLANA, KREMEN1, PIK3CA

Column: 10434_2021_11135_MOESM2_ESM.docx-3-Gene_3
Caption: Supplementary file2 (DOCX 94 kb)
Genes (37): PTGS2, TNFSF14, TAP1, TBX21, TNFSF13B, TLR8, TNFSF10, PVR, SELL, SRGN, SH2D1A, TIGIT, SDHA, TAGAP, TLR7, PTPRC, POU2AF1, TNFRSF18, STAT6, PSMB9, SNAI1, TLR3, SSX2, SAMHD1, PMEL, TOP2A, TNFSF18, TBP, SKAP2, RORC, PTEN, PTPN11, STAT4, TNFRSF4, STAT1, PTPN7, TNFRSF9

Column: 10434_2021_11135_MOESM2_ESM.docx-3-Gene_4
Caption: Supplementary file2 (DOCX 94 kb)
Genes (8): VTCN1, ZBTB46, TUBB, VEGFA, TRIM29, TP63, TWIST1, VCAM1

Column: 10434_2021_11135_MOESM2_ESM.docx-6-Hugo_Symbol
Caption: Supplementary file2 (DOCX 94 kb)
Genes (20): BPTF, MDN1, AHNAK, WIPF1, MUC12, MACF1, TET2, CALM2, MKI67, HIVEP1, ZFHX4, ARHGAP35, ANKRD12, ARID1A, MUC3A, ALMS1, F5, MUC16, SOS1, BEST1

Column: 10434_2021_11135_MOESM2_ESM.docx-8-Gene; 10434_2021_11135_MOESM2_ESM.docx-8-ENSEMBLE_ID
Caption: Supplementary file2 (DOCX 94 kb)
Genes (44): MGA, KALRN, EP300, NR4A2, SETD2, RBM5, PBRM1, CDK12, KMT2C, PIK3CA, GATA3, NUP98, TNPO1, TAF1, TFDP1, AHNAK, AKT1, NCOR1, SMARCA4, ARID1A, MTOR, MYH9, CSDE1, KMT2D, BPTF, ARHGAP35, BCOR, MYB, PIK3CB, ZFP36L1, ARID2, BRCA2, STIP1, KMT2A, MACF1, SOS1, ANK3, ASH1L, CAST, SPTAN1, MED24, ATM, FUS, CCAR1

Column: 10434_2021_11135_MOESM4_ESM.xlsx-19065_CTC_FollowUp-PB_FollowUp-Gene; 10434_2021_11135_MOESM4_ESM.xlsx-19065_CTC_FollowUp-PB_FollowUp-EnsemblID
Caption: Supplementary file4 (XLSX 210 kb)
Genes (114): GPI, MUC16, TLK1, RFX7, ASXL1, TOP3A, WASHC2C, MRPS11, EIF3H, GDPD2, ABHD5, VPS13B, ECPAS, AKAP11, CMPK2, RAD54L2, OR13F1, CANX, DCAF1, LCK, RBM26, TPP2, SYTL2, BAIAP2L1, PEG3, MKI67, ZNF586, KPNA3, TLR8, MCM6, PWP1, TMEM131, CASP6, XPC, RBM23, STAT4, RSKR, DPP4, PRXL2A, LRRK2, DOCK4, SIN3A, OFD1, SPECC1, GCH1, OXR1, HECTD1, SERBP1, ACSL1, ZNF544, JMJD1C, ASAH1, USP33, KIAA0319L, LIG4, LAS1L, PCM1, NAT10, SLC37A1, ADD3, KRT9, CDKN2AIP, DHX29, NAAA, CEP135, GIGYF2, KAT6A, SETBP1, GNAI3, ABCD2, ZNF652, RERE, MAT2A, SPTBN4, GEMIN4, SP140, GON4L, NUP98, PATE1, SPTAN1, UBAP1, CMYA5, ZNF597, MSL1, SELENOT, YEATS2, ERVH48-1, ADAM28, CCAR1, ARFGEF1, PABPC4, PPP2R2A, HELQ, DHX38, GARNL3, SQLE, SEC24B, ANXA6, KYAT3, TLN2, CRTC2, VPS33B, EIF2B4, ANKRD18B, VPS13D, CXCR2, COG3, ANKHD1, YME1L1, HERC1, ZKSCAN4, UBR5, MKRN1, ADGRV1
